Paper: PMC12796065
Source: Rummagene, which extracts columns of genes from supplementary tables. Genes are given as human symbols even where the study used another organism, and not in the table's order.

Column: 12672_2025_4184_MOESM4_ESM.xlsx-candi_gene-GENE
Genes (573): CSTB, STMN1, SBDS, GALE, SFRP1, CREBRF, R3HCC1, KLF5, ROCK2, LMNB2, NSD2, ANXA6, CSDC2, PBK, GNAI2, PITX1, NEIL2, PCDHB10, TMEM40, ACOX2, BLOC1S2, CYTL1, EDNRB, TROAP, ODAD4, C1QTNF2, CDH1, MAP3K21, HPGDS, PFKFB4, CHEK2, FOXD1, GNAZ, POLQ, PATJ, PIMREG, BUB1B, E2F2, TOP2A, MFSD12, FERMT2, APOO, RAPGEFL1, MICALL2, PSMC3IP, SLC33A2, CCDC102A, SERPINB4, TMPRSS4, TMEM35A, KRTCAP3, PPP1R3C, RHPN1, KRT19, GSDMB, RFC5, CKAP2L, CDC6, PSRC1, PCNA, SALL1, TGM2, ARMCX1, NUDT10, INTS13, ISG15, ERVMER34-1, DGKA, LIMK1, ITM2A, CIRBP, PPM1K, FAM229B, IKZF2, SIRT7, GPR161, PCLAF, FIBIN, DEF6, KCTD10, ATAD2, CYP11A1, LYRM1, TUBG1, RBP5, ADGRL4, DTNB, CCN1, RBM47, C1QTNF1, MCIDAS, NRP1, DHDH, ANGPTL1, SETMAR, CTNNBIP1, MPZL3, PCP4, DSC2, ADPRH, DENND2A, NME1, FAM162B, DCBLD1, TAPT1, ZNF470, HOOK1, GINS1, EEF1AKMT4, GIPC1, GPRASP1, BUB1, DIRAS3, FEN1, PRDM15, MATN2, SETBP1, PTK6, DENND1B, CNKSR3, PGAM5, OCIAD2, NASP, VIM, ABRACL, GPRASP2, CCDC69, PLK1, IL16, BEX4, AASS, HACD2, SORBS1, MAOB, STX2, FEZ1, GIMAP6, KLHDC1, JAM2, CCDC92, CDT1, GIPC3, SOCS2, SDCBP, ZNF385A, RAB25, TMEM130, RBL1, LY96, UBE2T, PSAT1, TCF20, MACC1, ESD, CNFN, FAM111B, USP18, PTPN6, RHOJ, CDK17, TEF, NDFIP2, SRPX, CDO1, CCDC18, CBLN3, GAS1, ZDHHC13, CENPA, DSG3, MRPL12, CLIP2, HK2, FBLN1, BLNK, OSBPL1A, EHF, S1PR1, ENOX1, MRPL47, TRPV4, SLC37A2, C1QTNF4, MCM5, GJA4, DNMT1, S100A16, ATXN1, SRF, TIMELESS, VSNL1, ESRP1, PRKD1, H6PD, CDK1, CDNF, LYPD3, ELFN1, GASK1A, N4BP3, OCLN, EMILIN2, AOX1, NME5, FANCC, CGN, IGFBP6, RPS6KA1, ANKRD22, ITIH5, IGF1, TRIM29, GPRIN2, ELN, ZMYND11, SDS, CDCA3, DACT3, WDR53, ENTPD1, ITPR1, GRAMD1C, SHOC1, WFDC1, MAGEE1, KLRG2, CLCA2, SARAF, CIP2A, ADGRG1, TDP1, CDC25C, RMI1, KIF11, PTPN3, S100A14, RASL12, ZWINT, MOCOS, TRAIP, FANCG, AUNIP, DSP, CXCL9, ADRA2A, CRYL1, CYB5R3, FYCO1, PSPH, RHOB, SERPINB5, LGALS1, CHAF1B, GNG11, KNL1, FZD4, CCNB1, MIS18A, SLCO2A1, CNRIP1, RTKN, HCAR2, PYGO1, NRGN, PCDHB4, FNDC4, SOCS5, EIF4EBP1, OMD, CENPH, C12orf57, GLIPR2, GPRC5B, CLIC4, EFNA1, GBGT1, CACHD1, APOD, CLUH, SFXN5, CYP2J2, PKIG, RPL3, UBL3, TPM2, HSD17B11, DNAJB4, NACC1, CENPI, CCNB2, PRRG4, PRKX, ZFP82, CNN3, CCDC51, CRMP1, BARX2, PRCP, DLGAP5, MAD2L1, MASP1, LY6K, HSD17B13, PGP, TMEM171, CGAS, ZNF181, DHCR24, RAD54B, HENMT1, FIRRM, SREBF1, FLAD1, KIF20A, EBP, LAPTM4A, TMEM63B, TMEM220, CLXN, OR2B6, TCEAL2, CD101, CENPN, RFC4, NDC80, MYCL, CYP2U1, SAC3D1, L3MBTL3, FEZ2, KRT15, NACAD, NLGN3, ZNF880, CTSK, ZNF404, GEM, CAV1, PDLIM5, FLT4, RPA3, HAUS8, ARID5B, CCN5, KIF18A, TCEAL7, OSCP1, CCL18, HLA-DQA2, HDAC5, FBXL7, TSACC, HMSD, IFFO1, MYZAP, NEIL3, F10, UBE2C, EPHX3, OIP5, KLHDC7B, CXCL12, LYPD5, RIBC2, CCSAP, SPTBN2, SMC2, TCEAL4, BMAL2, STAT1, CAP2, GGT5, RRAGB, NAA50, NHSL1, MEOX1, SLC7A5, MCM8, ZNF502, LZTS2, GAB1, SKA3, TACC3, CDH5, ZC4H2, KMT5C, TIGD2, KLHL3, TFR2, STRIP2, KNTC1, PROS1, FANCD2, TAPBP, CIB1, OSR1, RGN, SGO2, TMEM98, CENPU, NOSTRIN, ASB1, IFT88, FAM20A, STK32B, CKS2, MMP12, MYBL2, NR2F2, BAK1, GINS2, GJB2, RPL9, NOD2, NDP, LAYN, PCOLCE, SLC51B, APOBEC3B, CAVIN1, TNRC6C, PPP1R12C, GIMAP1, MTURN, DNMT3B, ARL4C, TSPYL2, ANXA8, AURKB, DBI, DDIAS, TMEM100, SYNE1, CDKN3, KCNK3, P2RY2, CCN2, BNC2, KIF20B, POU6F1, DDX39A, MTHFD1, BEX1, PNPLA7, RASSF3, SLC25A25, IRAK1, RAB8B, S1PR3, DCN, ADRA2C, CLU, PDK4, REXO2, THOP1, GPD2, SLC50A1, TMEM41B, IL32, CD34, ACOT4, HSPA4L, NMT2, SORBS3, FGFBP1, COL14A1, ARHGEF25, EFHD2, PLN, CLSPN, GADD45G, HSPB8, CA2, CITED2, ENO1, PDZK1IP1, BIRC5, CENPW, FIGNL1, MEIS3, SOD3, MPRIP, PPP1R14A, BID, ZNF488, LAMP3, IFT46, TMEM200B, CEP55, DIO3, DNAJA4, RDM1, PCP2, SPRY1, RASSF8, DIP2C, NIPAL1, NR2C2AP, PARD3B, FHL1, IVNS1ABP, CCNA2, C3orf18, ZNF438, ZBTB7B, SUSD4, CIAO2A, ADAMTSL1, HPDL, CYBRD1, RUNX3, NOP53, MREG, FYN, CCDC149, MIX23, CKAP2, SPC25, KNSTRN, IRS2, CENPM, RELT, RAD51, SYCP2, PCDHB15, CBX4, PLEKHH2, ADAM8, TGFB1I1, S100A8, ZNF423, ANO6, BEX5, TFAP2C, AGRN, GMNN, CENPQ, ANO9, C1orf210, TMEM200A, ACYP1, CDKN2A, TSPYL5, GULP1, TYMS, CMYA5, TCEAL3, CDC25A, CCDC107, TEK, DARS2, LMO7, PERP, RRM2, KLF9, KLHL13, DTYMK, PDZRN3, CYSRT1, FLI1, BOLA3, ERI2, TNFRSF10B, GPR19, ARHGEF16, APBB2, RAB11FIP5, PDXK, AGT, RAD18, IL23A, E2F7, BNIPL

Column: 12672_2025_4184_MOESM4_ESM.xlsx-TCGA_uniresult-gene
Genes (473): CASD1, ASB1, KLHL17, DAAM2, STARD3NL, GPR157, COL4A6, RASSF3, IL16, PAM, H1-5, SAMD4A, BAIAP2L1, EHD2, APBB2, H2BC8, GMFG, ZC3H12A, AGPAT4, H6PD, ZNF331, CHAF1B, TMEM255B, LEPROT, OSBPL3, RSPO3, GNAZ, SMYD2, GLTP, GTPBP2, DEPDC7, MMP1, PLEKHO1, TNFRSF13C, CCDC102A, PPARG, FKBP10, DSG2, IVNS1ABP, GIMAP1, PIP4P2, ASF1B, TES, HK2, SLC7A1, NRGN, KIRREL1, SQLE, SMARCA1, SLC2A3, VGLL3, CCDC34, ADAMTS9, SACK1H, PSME2, WT1, ADAM8, ANXA3, PCOLCE, TMEM240, TGFA, PCDHGC3, PPM1M, SMAD9, RAB5IF, DSTN, SESN1, ZBTB47, GAPDH, PHLDA2, DEF6, DPYSL4, VDAC1, TSACC, ISG20, H2BC17, CKAP2L, KATNAL1, DDX39A, LATS2, AGT, LAPTM4A, XPOT, SBDS, MTHFD1L, DHDH, FREM1, ENOX1, PLA2G7, CEP126, SNX9, PAFAH1B3, HENMT1, KIF14, SUV39H1, TRH, ROCK2, CLMP, PCDHB4, IMMP2L, OAF, ITPR3, ITM2A, ARHGAP4, CXCL8, PTPRR, FERMT1, MOCS1, C1orf74, RFC5, FBLN5, PROSER1, TCN2, BRME1, SPRY1, SERINC1, TNF, EFNA1, CD248, POPDC2, EIF4B, ADIPOR1, SPINT2, LHX2, LRCH1, MMP2, SAMD1, CDH5, SH3RF3, SACK1A, XPR1, DLG4, ROR1, ELK3, SPRY2, CENPM, RPS6KA2, PPP2R3B, CAP2, GNG8, CPE, SPP1, ATP13A3, ALDOA, IL23A, LEPR, DIAPH3, TMEM98, CYTH3, LAGE3, SEC23A, LYRM9, CSGALNACT1, ZNF549, FBN1, CDO1, AHNAK, LIMD2, PCDH18, PNP, VPS51, ZDHHC14, H2AC13, SERP2, PLAU, ANXA5, MCM5, SKA3, NOCT, LAMB3, BZW2, IL3RA, STAC3, CTLA4, WBP4, H2BC9, PFKFB4, SLC52A2, DENND5B, HES2, EPHB4, ITGA9, SLC22A3, MFAP4, H2BC12, DIP2C, ARHGEF25, HIC1, EEF1A1, PFKM, CLXN, FGF9, IRS2, FAM241A, GNG11, HOXA11, CD59, BOLA3, NID1, ABI3, ABL1, IDO1, CCDC107, PPP1R16B, ACACA, TMEM158, APOO, SGCB, MPDZ, LAMC2, RHOBTB1, GZMB, RGS5, CD24, FASN, ZCCHC24, VAT1, SMDT1, NPR2, NFATC4, NR2F1, CA9, PCDHB3, TMEM132A, SYDE1, CLEC10A, DENND2D, RHOB, NT5E, GNA12, LAMA4, S100A2, RIPOR2, GRB7, POLR3G, COX5A, TFRC, PDE5A, MSMO1, H1-2, ASMTL, PTPN22, CLEC3B, CDH3, RFX2, ATP2A2, TPST1, HMGCR, SPINT1, POMZP3, HLF, UCP2, ZNF772, H3C8, HOXA1, H1-3, SHF, P4HB, HHIPL1, SRPK1, ZNF710, GNPNAT1, ZNF334, CYTL1, TMEM273, DNAJB4, ADGRG5, PGK1, MFNG, MEST, LMNTD2, RRAGB, PBX4, RPS6KA4, IRF6, RAB3IL1, RBMS1, ATL1, ARID5A, STK26, C11orf71, IL17RD, CIMAP1B, PID1, SYCE2, C1orf54, PRX, USP43, ITGA10, GIMAP4, SMIM10, SLC52A1, ETV7, PRAF2, TBX19, SERPINB7, CHMP4C, FNDC4, SLC24A3, ZNF296, GREM2, F10, GALNT3, H3C10, TFPI, HSH2D, PTGDS, REV3L, LDHC, PATJ, MSRB3, COL3A1, CHD7, MARCHF2, TLL1, TMC8, PTPRB, EFEMP2, SLC4A3, CD79B, SHISA4, ERO1A, FOXP3, ATF5, DCBLD1, ENO1, DYNC2I2, RPL17, DLL4, PEAR1, PLEKHN1, APOC1, CLIC4, LY6K, FOLR2, EMP3, FGD5, ITGA5, GNG5, NACAD, HTRA1, SNED1, CAVIN3, APH1B, ZHX3, RIBC2, MAP7, DERL3, OSBPL5, INAFM1, ARHGEF35, ADAM17, SERINC2, ZNF134, OR2B6, CREB3L2, ESD, ADGRF4, PPP1R3B, NUP62CL, RGS20, SIX2, BMP6, PPP1R14B, PDE2A, SPTBN1, FOXRED2, SLC16A4, APOBEC3B, FIRRM, ZNF649, PTPRZ1, TRIM4, MAN1C1, ZFTA, SLC16A3, STAP2, TCF4, SOCS5, ENDOD1, SYNPO, PPP1R14A, APEX2, DHCR7, ANO6, SLC4A11, EAF2, ANXA2, SERPINA5, VANGL1, TSHZ3, F2RL1, GIMAP7, PPP1R13L, WSCD1, OLR1, DIPK1A, TP73, MYO10, FDPS, SYNGR3, ANLN, HSPH1, NRP1, PCDHB15, RAB11FIP5, FBXO17, GGT6, URB2, GRB10, SH3BP1, LDHA, PLAGL1, NLRC5, RNF146, UBALD2, RUMY2, SLC33A2, ITSN1, SLC25A10, IL21R, PARVB, SIRPG, DPP3, ZNF683, LIPG, CHAF1A, S100A10, PAEP, ANKRD22, REEP1, CRYBG1, MFGE8, CYRIB, CERCAM, FGD3, FEZ2, SH2D3A, IKZF3, ERG, GART, MYH10, H2BC11, TPM3, SLC25A15, ITPKA, ACAT2, M1AP, SECISBP2L, ISCU, GLT8D2, PTPN6, AKNA, TESC, HPCAL1, ARMCX1, FNDC3A, WNT3A, CELF2, ACOT4, SOX21, SFRP1, ICOS, CDC42EP5, RAMP3, FOXN1, DUOX1, ATP13A2, H2BC5, ABLIM2, SDC1, MAP3K20, JUN
